Paper: PMC11971462
Source: Rummagene, which extracts columns of genes from supplementary tables. Genes are given as human symbols even where the study used another organism, and not in the table's order.

Column: 41419_2025_7569_MOESM2_ESM.xlsx-DDI_RNAseq-Unnamed_0
Genes (1154): A2M ABCC8 ABCD2 ABCG1 ABCG2 ABLIM2 ABLIM3 ACAN ACHE ACKR2 ACSL6 ACSM3 ACTBL2 ACTG2 ACY3 ADAM11 ADAM8 ADAMTS2 ADAMTS7 ADAMTS8 ADCYAP1R1 ADGRB1 ADGRD1 ADGRE2 ADGRG4 ADI1 ADM2 ADRB1 AFAP1L2 AGAP2 AGBL1 AGMAT AIF1L AKR1C2 AKR1C3 ALDH16A1 ALDH1A1 ALDOC ALOX15B ALPL ALPP AMBN AMER2 ANGPTL4 ANGPTL6 ANK1 ANKK1 ANKRD1 ANKRD24 ANKRD34A ANKRD65 ANLN ANO1 ANO5 ANOS1 ANPEP ANXA10 ANXA8 APC2 APELA APOBEC3B ARC ARG2 ARHGAP11A ARHGAP11B ARHGAP22 ARHGAP30 ARHGAP4 ARHGEF16 ARK2C ARMH1 ARPP21 AS3MT ASPHD1 ASPM ASXL3 ATCAY ATF5 ATP1A2 ATP1A3 ATP1B2 ATP2A3 ATP2B3 ATP6V1C2 ATP8A2 ATP8B4 AUNIP AURKA AURKB AVEN AZGP1 AZIN2 B3GALT1 B3GALT5 B3GAT1 BAIAP2L2 BAIAP3 BASP1 BBOX1 BCAS1 BCL11A BCL11B BEST1 BEX5 BIRC5 BMF BMP6 BMP7 BRINP1 BRINP3 BRS3 BTBD6 BUB1 BUB1B C10orf143 C14orf132 C15orf62 C1QL1 C2orf81 C5AR1 CA3 CA4 CA7 CACNA1A CACNA1G CACNA1H CACNA2D2 CACNB4 CACNG6 CADM3 CALB2 CALCB CALHM5 CALY CAMK2N2 CAMSAP3 CAPNS2 CARMIL2 CARMIL3 CARNS1 CAVIN3 CBLN1 CBLN3 CCDC110 CCDC148 CCDC160 CCDC18 CCDC181 CCDC183 CCDC184 CCDC39 CCDC69 CCDC92B CCKBR CCM2L CCN5 CCNA2 CCNB1 CCNB2 CCND2 CD180 CD1D CD207 CD22 CD33 CD40 CDC20 CDC20B CDC25C CDC42EP5 CDCA3 CDCA5 CDCA8 CDH15 CDH23 CDH9 CDK18 CDK5R2 CDYL2 CECR2 CELF3 CELF4 CELF5 CENPA CENPE CENPF CENPM CENPN CES1 CFAP298-TCP10L CFAP43 CFAP52 CFAP54 CFAP57 CFAP61 CFAP97D1 CFD CGB7 CHGB CHRD CHRM4 CHRNA3 CHRNB2 CHST1 CHST8 CHST9 CIMAP3 CIMIP2A CIP2A CIT CITED1 CKAP2L CKMT1A CKMT1B CKS1B CLC CLEC19A CLIC5 CLSTN3 COL15A1 COL17A1 COL20A1 COL2A1 COL5A1 COL5A3 COL6A3 COLEC12 COMP COX6B2 CPED1 CPLX1 CPM CPNE4 CRABP1 CRB1 CREB3L1 CRHBP CRIPTO CRLF1 CRTAC1 CRYAB CRYM CSAG1 CSDC2 CSF2RB CSMD2 CSRNP3 CTSH CUL7 CUX2 CXCL14 CXXC4 CXorf51A CYGB CYP19A1 CYP1A1 CYP2S1 CYP4F11 CYP4F2 CYP4F22 DACT3 DAPL1 DAPP1 DBF4B DCAF8L1 DCAF8L2 DCDC1 DCST2 DDIT4L DENND1C DENND2A DENND6B DEPDC1 DEPDC1B DES DGKB DGKI DGKK DHH DHRS2 DIAPH3 DIRAS1 DISP2 DISP3 DLGAP3 DLGAP5 DLL3 DLX3 DLX4 DMBX1 DMKN DMRT2 DMTN DNAAF1 DNAAF11 DNAAF3 DNAH2 DNAH7 DNAI1 DNAI3 DNAI7 DNAJC12 DNAJC5G DNER DNLZ DOCK4 DOCK5 DPYSL5 DTX1 DUSP9 DYDC2 EAF2 EBF2 EDA EDNRB EFCAB12 EFNA3 EGFL7 EGLN3 EID3 ELAPOR2 ELAVL2 ELFN1 ELMO1 ELMOD1 ELOVL3 EME1 ENKUR ENPEP ENPP2 EPHB6 ERBB3 ERBB4 ERC2 ERCC6L EREG ERMAP ERVV-1 ERVV-2 ESPL1 EXOC3L1 FAAP24 FAIM2 FAM107A FAM131B FAM131C FAM43B FAM78A FAM89A FAM9B FAM9C FANCD2 FANK1 FAT2 FBLN2 FBLN5 FBN3 FBXO2 FBXO6 FBXW4 FCHO1 FCRLA FER1L5 FGD3 FGF13 FGF14 FGF9 FGFR4 FHAD1 FIBIN FKBP1B FKBP7 FLRT1 FLRT3 FLT4 FMOD FOLR1 FOXI1 FOXM1 FOXO6 FRAS1 FRG2 FRG2B FRK FRMD7 FRMPD1 FSTL5 FXYD6 FXYD7 FZD4 GABRA2 GABRB1 GABRD GABRQ GALC GALNT12 GALNT13 GALNT6 GAP43 GARIN1B GAS7 GCGR GDF5 GDF6 GDPD1 GDPD5 GFRA1 GFRA2 GFY GLB1L2 GLI1 GMNC GNAO1 GNG4 GNG7 GNG8 GOLGA6D GOLGA7B GOLGA8F GPC3 GPC5 GPER1 GPR158 GPR27 GPR4 GPRC5B GPRIN3 GRAMD1C GRB14 GREB1L GREM2 GRHL3 GRIA2 GRIA4 GRID2IP GRIN1 GRIN2B GRIN2C GRIN3B GSTO2 GTF2IRD2B GTF3C6 GTSE1 GUCY2F H2AC20 H3C15 HAND1 HAND2 HAPLN3 HAPLN4 HBA1 HBA2 HEPH HEPHL1 HES7 HEY2 HGF HHIP HIF3A HJURP HLA-DMB HLA-DOA HLA-DQB1 HMCN1 HMCN2 HMGN2 HMMR HOATZ HOGA1 HOXA13 HOXC13 HPCAL4 HPSE HRH3 HS3ST1 HS6ST3 HSPA2 HSPB6 HTR6 HYDIN HYLS1 IBSP ID1 ID2 ID3 ID4 IER3 IFI27 IFIT3 IFITM1 IFITM10 IGF2 IGFBP3 IGFL3 IGFN1 IGLON5 IGSF1 IGSF10 IGSF11 IGSF9 IGSF9B IL18R1 IL1A IL1RAPL1 IL21R IMPG2 INAFM1 INHBB INHBC INSRR INSYN1 INSYN2A IQGAP3 IQUB IRAG1 IRF6 IRF7 IRF9 IRS4 ITGAX ITIH5 ITPR1 JAK3 JAKMIP1 JPH3 JPH4 KANK3 KCNA1 KCNA2 KCNAB2 KCNC3 KCNE1 KCNE3 KCNH2 KCNH4 KCNH5 KCNH6 KCNH7 KCNIP3 KCNJ10 KCNK15 KCNK3 KCNK5 KCNN1 KCNN2 KCNN3 KCNQ1 KCNQ2 KCNQ3 KCNS3 KCNU1 KDM8 KDR KIAA0319 KIAA1755 KIF12 KIF14 KIF15 KIF18B KIF20A KIF20B KIF21B KIF23 KIF26A KIF2C KIF4A KIF5A KIFC1 KIRREL2 KISS1R KLC3 KLHDC7A KLHL32 KLHL38 KLK1 KLK10 KLRC2 KLRG1 KNDC1 KNL1 KREMEN2 KRT16 KRT5 KRT81 LAMA1 LANCL3 LCP1 LGI3 LGI4 LHFPL1 LHX1 LHX5 LHX6 LINGO1 LIPH LIPT2 LMOD1 LMTK3 LMX1B LOC101930434 LOC102723475 LOC728392 LOXL4 LRAT LRFN1 LRFN4 LRP1 LRP2 LRP4 LRRC15 LRRC3 LRRC4 LRRC4B LRRC63 LRRTM3 LTK LUM MACC1 MAGEA12 MAGEA2 MAGEA2B MAGEA3 MAGEA6 MAGEB10 MAGEC1 MAGEE2 MAK MAML3 MAP2 MAPK15 MAPK8IP2 MAPT MARVELD2 MAST1 MAT1A MATK MATN1 MDFI ME1 MEFV MEGF11 MEIOSIN MGAT3 MICA MKI67 MME MMEL1 MMP10 MMP12 MMP15 MMP19 MORN3 MORN5 MOV10L1 MPP4 MPP7 MRO MSR1 MT3 MTUS2 MUC3A MUC6 MX1 MX2 MYCN MYCT1 MYEOV MYL2 MYLK3 MYO15A MYO18B MYO1D MYOZ2 N4BP3 NAALADL2 NALF2 NAP1L2 NAP1L3 NAT16 NCALD NCAM2 NCAN NCAPH NCCRP1 NCKAP1L NDC80 NDNF NDST4 NECTIN4 NEIL3 NEK2 NELL2 NEUROD1 NFASC NFATC4 NFIA NGFR NKD1 NKD2 NKX1-2 NLRP1 NME5 NMNAT2 NOS1 NOS3 NOTCH3 NOVA2 NPAS1 NPTX1 NPY2R NPY4R NR1H4 NR5A2 NRG3 NRL NRXN1 NRXN2 NRXN3 NSG1 NT5C1A NTNG2 NTRK1 NUF2 NXF3 NXPH3 NXPH4 NYAP2 NYNRIN OAS2 OIP5 OLAH OLFM2 OLFML2B OLIG2 OPLAH OPRK1 OTOGL OXGR1 P2RY1 P2RY2 PADI2 PAGE1 PAGE4 PAIP2B PALM3 PAQR5 PARPBP PAX2 PAX5 PBK PCBP3 PCDH1 PCDH10 PCDH15 PCDH19 PCDHA1 PCDHA13 PCDHAC1 PCDHGA5 PCOLCE2 PCP4L1 PCSK1 PDE2A PDE3A PDE4A PDE4C PDK4 PDX1 PDZRN4 PHF11 PHF19 PHOSPHO1 PIF1 PIMREG PITX3 PKNOX2 PLA2G4A PLAC1 PLCB2 PLCG2 PLCL1 PLCXD2 PLEK2 PLEKHA6 PLK1 PLK4 PLK5 PLP1 PLPP7 PLPPR4 PLXDC1 PMEL PMF1 PNLIPRP3 PNMA2 POC1A PODXL2 POTEB3 POU2F2 POU3F4 POU4F2 PPM1J PPM1N PPP1R16B PPP1R1A PPP1R1B PPP2R2C PPP4R4 PRAP1 PRC1 PRELP PRKCG PRR18 PRR29 PRR5 PRRT4 PRRX2 PRSS3 PSD PSD2 PSG1 PSG4 PSG5 PSG6 PSG9 PSMB10 PTGIS PTGS1 PTPN5 PTPRM PTPRN PTPRO PTPRQ PTPRU PZP QPRT RAB11FIP4 RAB39A RADIL RADX RAET1G RAI2 RAP1GAP RARB RARRES2 RASA4 RASAL1 RASD2 RASGEF1B RASGRP2 RASIP1 RDH12 REEP6 REM1 REPS2 RET RFPL4A RFPL4AL1 RFTN2 RGS11 RGS9 RHCE RIMBP2 RIMKLA RIMS4 RIN3 RNF128 ROPN1L RPRML RSPH1 RSPO1 RTBDN RTN1 RTN4RL2 RUMY1 RUMY2 RUMY3 RUMY4 RUNDC3A RYR1 S100B SACK1D SAMD11 SAMD14 SAPCD2 SATL1 SBK1 SCARF1 SCEL SCG3 SCG5 SCIN SCN3A SCN4A SCN4B SCN5A SCN9A SCRT1 SCUBE1 SELL SEMA3F SEMA5A SEMA5B SEMA6B SEPTIN3 SERPINA5 SERPINB7 SERPING1 SERPINH1 SERPINI1 SERTM1 SEZ6L2 SGIP1 SGO1 SH2D3A SH2D3C SH3GL3 SH3TC1 SHANK1 SHCBP1 SHF SHH SHISA3 SHISA7 SHOC1 SIDT1 SKA1 SKA3 SLC11A1 SLC14A2 SLC15A2 SLC16A12 SLC16A14 SLC16A7 SLC17A7 SLC18A1 SLC19A3 SLC22A31 SLC25A27 SLC26A1 SLC2A4 SLC30A3 SLC35F3 SLC36A2 SLC44A3 SLC45A1 SLC4A5 SLC4A9 SLC51B SLC5A8 SLC60A1 SLC6A1 SLC6A17 SLC7A10 SLC7A2 SLC8A2 SLC9A9 SLIT2 SLITRK1 SLITRK3 SLN SMIM10L2B SMIM24 SMPD3 SMPDL3B SNAP25 SNCB SNX22 SNX32 SOBP SOX15 SOX8 SPAG5 SPANXA1 SPANXA2 SPANXB1 SPANXC SPANXD SPANXN1 SPANXN3 SPANXN4 SPC24 SPC25 SPEF1 SPINK2 SPMAP2 SPMAP2L SPNS2 SPOCD1 SPTB SPX SRCIN1 SSTR2 SSX1 ST3GAL5 ST6GALNAC3 STAC2 STAT4 STC1 STKLD1 STMN2 STMN3 STMN4 STRC STUM STX1B STXBP5L SULT4A1 SUSD1 SVOP SYN1 SYNPO2 SYP SYT1 SYT13 SYT2 SYT3 SYT4 SYT5 SYT6 SYT7 SYT9 SYTL3 TAC3 TACC3 TAGLN3 TAMALIN TAX1BP3 TBC1D8B TCAF2 TCEAL2 TCEAL5 TCIM TCN1 TEC TEKT3 TERT TESC TESMIN TEX13D TEX15 TEX19 TGFB1I1 TGM2 TH THBS2 THSD7B TICRR TJP3 TLCD3B TLR10 TLR9 TLX2 TMC4 TMEM100 TMEM132E TMEM139 TMEM145 TMEM151A TMEM151B TMEM156 TMEM184A TMEM196 TMEM35A TMEM47 TMEM54 TMEM59L TMEM74 TMEM74B TMEM86A TMEM92 TMOD1 TNFRSF14 TNFSF12 TNFSF18 TNIP3 TNNI3 TNNT1 TOP2A TP53I11 TPPP TRABD2A TRAIP TRIM22 TRIM54 TRIP13 TROAP TRPC4 TRPM8 TRPV3 TSPAN13 TSPAN18 TSPAN7 TTBK1 TTC29 TTC9B TTK TTLL6 TTN TTYH1 TTYH2 TUBA3C TUSC3 TYRP1 U2AF1L4 UBE2C UFC1 UGT3A1 UGT3A2 UNC13A UNC5A UNC5B USH1G VASH2 VAV3 VCX3A VCX3B VGF VGLL2 VIT VPS35L VSIR VSTM2B VTCN1 VWA1 VWA3B VWA5B2 WDR17 WDR62 WNT1 WNT10B WNT2B WNT3A WNT5B WNT6 WSCD1 XAF1 XYLT1 YBX2 YPEL4 ZBBX ZBTB12 ZCCHC12 ZDHHC11B ZDHHC22 ZFP92 ZMYND10 ZNF208 ZNF280A ZNF467 ZNF479 ZNF676 ZNF716 ZPLD1
